Source: Rummagene, which extracts columns of genes from supplementary tables. Genes are given as human symbols even where the study used another organism, and not in the table's order.

Genes (8): BMPR1A, FAT1, FOXO1, PHLDA3, PTEN, SMARCA2, TNFRSF10B, WT1
Column: v1.xml-Table_1-Gene_Name

Paper: PMC5587155
